Paper: PMC9850329
Source: Rummagene, which extracts columns of genes from supplementary tables. Genes are given as human symbols even where the study used another organism, and not in the table's order.

Column: 10639_2023_11590_MOESM1_ESM.docx-0-Unnamed_0
Caption: Frequently shared URLs (see full citation listing in **supplemental information**)  Supplementary file1 (DOCX 44 KB)
Genes (6): GPANK1, PRB3, MSH5, C6orf47, CLIC1, BAG6
